Source: Rummagene, which extracts columns of genes from supplementary tables. Genes are given as human symbols even where the study used another organism, and not in the table's order.

Genes (16): AGTPBP1, APEX2, AQP9, CLPB, DHX16, EDF1, FMN1, HK2, HSPD1, HSPE1, LSP1, MPST, NAT1, NCKAP1L, NENF, SOD2
Column: JCB_202404094_TableS1.docx-1-Gene

Genes (7): ISM1, MSS51, MTG2, RIMS2, SEM1, SERPINH1, TIMM50
Column: JCB_202404094_TableS6.docx-0-Table_S6_Co-translationally_inserted_mitoproteins_with_the_largest_shift_of_ribosome_distribution_upon_eIF5A_depletion

Genes (6): IARS2, MSS51, MTG2, SLC25A36, SPG7, TIMM50
Column: JCB_202404094_TableS6.docx-0-Table_S6_Co-translationally_inserted_mitoproteins_with_the_largest_shift_of_ribosome_distribution_upon_eIF5A_depletion_3

Paper: PMC11551009
